Paper: PMC10338300
Gene lists read by software from the paper's tables and supplementary files (Rummagene). Names were converted to human gene symbols, whatever the organism studied; row order is not kept.

Column: mmc2.xlsx-Table_S1-Table_S1_List_of_the_229_genes_from_our_renome_panel_related_to_STAR_methods
Caption: regular pipeline. The complete list of genes studied in our panel is disclosed in **Table S1**  Table S1. List of the 229 genes from our renome panel, related to STAR methods
Genes (218): EVC, ALG9, MKS1, ACTG2, DCDC2, GLI3, TRIM32, MAGI2, DNAJB11, IFT81, NUP205, IFT172, ITGA8, PMM2, NUP133, NPHP1, FOXF1, FAN1, RPGRIP1L, ACE, TBC1D32, WDR4, TMEM231, LAMA5, REN, B9D2, GATA3, SIX2, IFT43, CUBN, FAT1, WDR73, EVC2, LIFR, SDCCAG8, ARHGDIA, SIX5, CEP164, BBS9, TRPC6, BBIP1, COL4A3, AVIL, SCLT1, IFT27, GDNF, FAT4, ZNF423, KIF7, MUC1, CHD1L, TBC1D8B, C2CD3, SGPL1, BBS10, TRAP1, DYNC2I1, DSTYK, FREM1, ESRRG, DYNC2H1, SLIT2, SRPK1, HYLS1, BBS1, NUP93, GREB1L, LRP4, GAPVD1, AGT, PDSS2, COL4A6, SLIT3, MYH9, BBS12, INF2, PBX1, OCRL, LRIG2, NPHP4, BBS5, IFT122, DYRK1A, ACTN4, PDE6D, DHCR7, LHX1, CEP41, BBS4, LMX1B, MAPKBP1, WDPCP, IQCB1, GLA, TMEM107, CHD7, DIS3L2, NPHP3, CTNS, UMOD, XPNPEP3, PTPRO, CLCN5, CC2D2A, PODXL, DYNC2I2, GLIS2, TMEM260, TPRKB, GANAB, NEK1, TMEM67, GRIP1, COQ2, GDF6, NUP160, ANKS3, OFD1, LAMB2, EXOC4, CSPP1, ANLN, NUP85, JAG1, CHRM3, HNF1B, GPC3, SMARCAL1, SALL4, NRIP1, ALMS1, FREM2, MYOCD, FGF20, CEP290, NPHS1, ITGA3, B9D1, ANKFY1, KANK4, MYO1E, TTC21B, HPSE2, DGKE, NEK8, TBX18, DDX59, SEC61A1, KIF14, TMEM138, FRAS1, TCTN2, PKD2, FOXP1, DZIP1L, RET, OSR1, GREM1, SIX1, CEP19, ACTA2, ARL13B, WDR19, TMEM237, BBS7, CD2AP, TCTN3, CRB2, KANK2, LZTFL1, APOL1, KIAA0586, SLC41A1, BBS2, TTC8, WT1, YRDC, IFT140, ALG1, NUP107, CCNQ, EYA1, IFT80, SALL1, ANKS6, GRHL2, CDC5L, COL4A4, NPHS2, AGTR1, ROBO2, PAX2, MKKS, MYH11, PKHD1, TBX3, AHI1, ARL6, EMP2, BNC2, WDR35, BICC1, TBC1D1, COL4A5, BMP4, SOX17, NOTCH2, TMEM216, OSGEP, SRGAP1, IFT54, TCTN1, LAGE3, WNT4, COQ6, UPK3A, POC1B, INPP5E
